Paper: PMC9556732
Gene lists read by software from the paper's tables and supplementary files (Rummagene). Names were converted to human gene symbols, whatever the organism studied; row order is not kept.

Column: fmed-09-1005636.nxml--Cytokines; fmed-09-1005636.nxml--Cytokines_Day_1
Caption: of still being intubated on day 7. Moreover, neither cytokine correlated with pulmonary coinfection (**Table 5**)  Cytokine concentration and correlation with pulmonary coinfection, mechanical ventilation on day 7 and pulmonary thromboembolismL-1βIL-2IL-6IL-10IL-12p70IL-17AIFN-γTNF-αIL-18
Genes (5): IL18, IL6, IL17A, IL10, IL2
